Paper: PMC13573326
Source: Rummagene, which extracts columns of genes from supplementary tables. Genes are given as human symbols even where the study used another organism, and not in the table's order.

Column: 13643_2026_3253_MOESM1_ESM.docx-1-CINAHL_Plus_with_EBSCOhost_1936_-_Oct_9_2025_N_355
Genes (15): RPS18 RPS20 RPS16 RPS26 RPS23 RPS13 RPS25 RPS17 PSMD1 RPS5 RPS21 RPS19 RPS15 RPS27 RPS24
